Paper: PMC11784008
Source: Rummagene, which extracts columns of genes from supplementary tables. Genes are given as human symbols even where the study used another organism, and not in the table's order.

Column: 12917_2025_4496_MOESM1_ESM.xlsx-Sites_quant-Unnamed_4
Genes (742): AARS2 AASS ABAT ABCB1 ABCB10 ABCB7 ABCB8 ABCC4 ABHD10 ABR ACAA2 ACAD10 ACAD8 ACAD9 ACADM ACADS ACADSB ACADVL ACAT1 ACLY ACO2 ACOT13 ACOT9 ACOX1 ACP6 ACSF2 ACSF3 ACSL1 ACSL3 ACSS3 ACTN1 ACTN4 ACTR2 AFG3L2 AGK AIFM1 AK2 AK3 AKAP11 AKR1B1 AKR1C3 AKR7A2 ALCAM ALDH18A1 ALDH1A1 ALDH1B1 ALDH4A1 ALDH5A1 ALDH6A1 ALDH7A1 ALDH9A1 ALDOC ALG2 ANK1 ANO10 ANXA1 ANXA11 ANXA4 ANXA5 ANXA6 ANXA7 AP3D1 ARCN1 ARL11 ARL8B ATP2B3 ATP5F1A ATP5F1B ATP5F1C ATP5F1D ATP5F1E ATP5MJ ATP5PB ATP5PF ATP6V0D1 ATP6V1B1 AUH BBS9 BCAP31 BCAT2 BCKDHA BCKDHB BCKDK BCS1L BDH1 BPHL BSG C1QBP CA5B CACYBP CALM1 CALR CALU CAND1 CANX CARD9 CARS1 CARS2 CASP3 CAT CCDC51 CCDC90B CCT2 CCT3 CCT4 CCT5 CCT6A CCT7 CCT8 CD9 CDC37 CDC42 CEP295 CHD9 CISD3 CKAP4 CLASP2 CLIC1 CLIC4 CLPB CLPP CLTA CLTCL1 CLYBL CNP COLGALT1 COPA COPG1 COX4I1 COX5A COX5B COXFA4 CPOX CPT2 CRAT CRYZ CS CSNK2A2 CTR9 CWF19L1 CXorf65 CYB5R3 CYBC1 CYC1 CYP3A5 D2HGDH DAP3 DARS1 DARS2 DBT DDB1 DDOST DDX39B DECR1 DGUOK DHRS1 DHTKD1 DHX30 DHX9 DLAT DLD DLST DNAJA3 DNAJC11 DNAJC19 DNAJC3 DTYMK DYNC1H1 ECH1 ECHDC1 ECHDC3 ECHS1 ECI1 ECI2 EEF1A1 EEF1A2 EEF1G EEF2 EFHD2 EIF3A EIF3K EIF3M EIF4A1 EIF5A2 ELAC2 EMC1 ENO1 EPDR1 EPHX3 EPRS1 ERI1 ERLIN1 ERLIN2 ERO1A ERP29 ERP44 ESYT1 ETFA ETFB ETFDH ETHE1 EZR FAHD1 FAM185A FARS2 FASN FASTKD2 FASTKD4 FBL FDX1 FDXR FECH FH FKBP10 FKBP11 FKBP2 FKBP4 FLNA FLNC FLOT2 FMC1 FN1 G6PD GADD45GIP1 GANAB GART GATC GCDH GCLM GDI1 GDI2 GFM1 GFM2 GFPT1 GFPT2 GLDC GLOD4 GLRX3 GLRX5 GLS GOT2 GPC4 GPI GPT2 GPX8 GRHPR GRPEL1 GSPT2 GSR GSTK1 GSTP1 H1-2 H2AC14 H2BC11 H2BC3 HADH HADHA HADHB HAGH HARS1 HARS2 HDHD2 HDHD3 HDHD5 HERC3 HIBADH HIBCH HINT1 HINT2 HK1 HK2 HKDC1 HM13 HMGCL HNRNPA0 HNRNPA1 HNRNPA2B1 HNRNPC HNRNPD HNRNPDL HNRNPM HNRNPU HOGA1 HSCB HSD17B10 HSD17B4 HSDL2 HSP90AB1 HSP90B1 HSPA1L HSPA2 HSPA4 HSPA5 HSPA8 HSPA9 HSPB1 HSPD1 HYOU1 IARS1 IARS2 IBA57 IDE IDH2 IDH3A IDH3B IDH3G IFT81 IMMT IQGAP1 ISOC2 ITGA3 ITGAV ITGB1 IVD KARS1 KAT2A KIF5B KPNB1 KTN1 KYAT3 L2HGDH LACTB LACTB2 LAMTOR2 LAP3 LARS1 LARS2 LDHB LETM1 LETMD1 LGALS1 LIAS LIG3 LMAN1 LMNA LMNB1 LNPEP LONP1 LRPAP1 LRPPRC LRRC59 LYRM4 M6PR MACROD1 MACROH2A1 MAGT1 MAIP1 MANF MCAT MCCC1 MCCC2 MCEE MCM6 MCU MCUB MCUR1 MDH1 MDH2 ME2 MECR MEGF8 METTL15 MGST1 MIF MIPEP MLEC MMAB MMUT MOCS1 MRM2 MRM3 MRPL1 MRPL11 MRPL12 MRPL15 MRPL16 MRPL17 MRPL22 MRPL27 MRPL28 MRPL3 MRPL37 MRPL38 MRPL39 MRPL40 MRPL41 MRPL42 MRPL44 MRPL46 MRPL53 MRPL58 MRPL9 MRPS11 MRPS18A MRPS2 MRPS22 MRPS23 MRPS26 MRPS27 MRPS30 MRPS31 MRPS35 MRPS5 MRPS7 MRPS9 MRRF MSN MT-ATP6 MTHFD1 MTHFD1L MTHFD2 MTHFS MTIF2 MTPAP MTRES1 MTRFR MYH10 MYH9 MYL12A NADK2 NARS2 NAXE NCAPD3 NDUFA10 NDUFA12 NDUFA5 NDUFA6 NDUFAB1 NDUFAF1 NDUFAF4 NDUFAF6 NDUFB5 NDUFB6 NDUFS1 NDUFS8 NDUFV1 NDUFV2 NEDD4 NEFH NFKB1 NFS1 NFU1 NIPSNAP1 NIPSNAP2 NIPSNAP3A NLN NLRX1 NME2 NNT NPC2 NPEPPS NPLOC4 NQO1 NSUN4 NT5DC3 NTPCR NUCB2 NUCLEOLIN NUDT8 NUDT9 OAT OCIAD1 OCIAD2 OGDH OGDHL OPA1 OSGEPL1 OXA1L OXNAD1 OXSM P4HA1 P4HB PABPC1 PARK7 PARP1 PC PCBD2 PCCA PCCB PCK2 PCNA PDE12 PDHA2 PDHB PDHX PDIA3 PDIA4 PDIA5 PDIA6 PDK3 PDPR PDSS1 PDSS2 PFKM PFN1 PGAM5 PGD PGRMC2 PHB2 PITRM1 PLEC PLIN2 PLOD1 PLOD2 PLOD3 PLPBP PMPCA PMS1 PNPO PNPT1 POGLUT2 POLDIP2 POLG2 POLRMT PON2 POR PPA2 PPIA PPIC PPIF PPP2R1A PRDX1 PRDX3 PRDX4 PRDX5 PRDX6 PRKCA PRKCSH PRKDC PRPF19 PRPF6 PRRC1 PRRT4 PRSS35 PSMA4 PSMA5 PSMA6 PSMA7 PSMB1 PSMB2 PSMB3 PSMB5 PSMC4 PSMC5 PSMC6 PSMD12 PSMD13 PSMD2 PSMD3 PSMD7 PSMD8 PTCD2 PTCD3 PTGES2 PTGR1 PTPN23 PTRHD1 PXYLP1 PYCR1 PYGL QDPR RAB10 RAB11A RAB14 RAB1B RAB2A RAB39A RAB5A RAC3 RACK1 RAD23B RAE1 RAP1B RARS2 RASGRF2 RBBP9 RBMXL2 RCC1L RDH11 RHOA RMND1 RNF213 RPL10A RPL14 RPL18A RPL27 RPLP0 RPLP2 RPN1 RPN2 RPS15 RPS16 RPS19 RPS21 RPS27A RPS3 RPS3A RPS5 RSL1D1 RTN4IP1 RUVBL1 RUVBL2 S100A6 SACM1L SAMM50 SCP2 SDF2 SDHB SEC22B SEC62 SERPINE2 SERPINH1 SFPQ SFXN2 SFXN3 SHMT2 SIRT5 SLC25A11 SLC25A12 SLC25A13 SLC25A18 SLC25A21 SLC25A22 SLC25A24 SLC25A3 SLC25A4 SLC25A5 SLC25A6 SLC30A9 SLC35B2 SLC3A2 SLIRP SMC2 SMC4 SND1 SNRPD1 SNRPD3 SOD2 SPCS2 SPCS3 SPR SPRYD4 SPTLC1 SQSTM1 SRP72 SSBP1 ST13 STAT1 STIP1 STOML2 STRAP STRN3 STT3A SUCLA2 SUCLG1 SUCLG2 SUPV3L1 SURF4 SYNCRIP SYNE2 TALDO1 TAMM41 TARS2 TBCD TCP1 TECR TFB1M TFG TFRC THEM4 THNSL1 TIMCC TIMM44 TKT TLN1 TLR4 TM9SF4 TMED10 TMED4 TMED7 TMED9 TMEM109 TMEM43 TMEM97 TMTC3 TOMM70 TPI1 TPX2 TRAP1 TRMT10C TRNT1 TSFM TST TUBA1C TUBB TUFM TXN2 TXNDC5 TXNRD1 TXNRD2 UBA52 UBE2K UCHL1 UFL1 UGDH UGGT1 UPF1 UQCC1 UQCRC1 UQCRC2 UQCRFS1 UQCRQ USO1 USP14 VAPA VARS2 VCL VCP VDAC1 VDAC2 VDAC3 VIM VWA8 WARS1 WARS2 WDR1 WDR24 WFS1 XPNPEP1 XPNPEP3 XPO1 XRCC5 XRCC6 YARS1 YARS2 YBX3 YWHAE YWHAG YWHAZ ZMPSTE24 ZNF518A ZW10

Column: 12917_2025_4496_MOESM2_ESM.xlsx-infectedvscontrol-Gene_name; 12917_2025_4496_MOESM3_ESM.xlsx-Subcellular_list-Gene_name
Genes (149): ABHD10 ACAA2 ACAD8 ACADM ACADVL ACAT1 ACO2 ACSF2 ACSF3 ACSS3 ACTN4 AFG3L2 AKR1B1 ALDH4A1 ALDH9A1 ATP5F1A ATP5F1B ATP5F1C BCAP31 BCAT2 BCKDK CALR CCDC90B CCT3 CCT5 CKAP4 CLIC1 CNP COX4I1 COX5B CPT2 CS CYP3A5 DLD ECH1 ECHDC1 ECHDC3 ECI2 EEF1A1 EEF1G ERO1A ETFA EZR FAHD1 FH GFM1 GLDC GOT2 GPT2 GRPEL1 GSR GSTK1 HADH HADHA HADHB HARS2 HIBCH HKDC1 HNRNPC HNRNPD HSD17B10 HSP90AB1 HSP90B1 HSPA5 HSPA8 HSPA9 HSPD1 IARS2 IDH2 IDH3B KARS1 L2HGDH LACTB LAP3 LARS2 LMAN1 LONP1 LRPPRC MANF MCAT MCEE MCUR1 MDH2 MECR MMUT MRPL12 MRPL15 MRPL27 MRPL28 MRPL39 MRPL46 MRPL58 MRPS27 MRRF MTHFD1L NDUFA5 NDUFS1 NLRX1 NME2 NNT NPC2 NPEPPS NT5DC3 P4HB PCCB PDHB PDHX PDIA3 PDIA4 PITRM1 PLEC PMPCA PNPT1 POGLUT2 PPA2 PPIA PPIF PSMB3 PYCR1 RPL27 RPN1 RPS3 SCP2 SDF2 SDHB SFXN2 SHMT2 SLC25A13 SLC25A24 SLC25A3 SLC25A5 SND1 SOD2 STOML2 SUCLG2 SUPV3L1 TARS2 TCP1 TIMCC TRAP1 TRMT10C TSFM TUFM TXNRD1 UQCRFS1 VDAC3 VIM XPNPEP3 YWHAZ

Column: 12917_2025_4496_MOESM3_ESM.xlsx-GO_list-Gene_name
Genes (134): ACAA2 ACAD8 ACADM ACADVL ACAT1 ACO2 ACSF2 ACSF3 ACSS3 ACTN4 AFG3L2 AKR1B1 ALDH4A1 ALDH9A1 ATP5F1A ATP5F1B ATP5F1C BCAP31 BCAT2 BCKDK CALR CCT3 CCT5 CLIC1 CNP COX4I1 COX5B CPT2 CS CYP3A5 DLD ECH1 ECHDC1 ECHDC3 ECI2 EEF1A1 EEF1G ERO1A ETFA EZR FAHD1 FH GFM1 GLDC GOT2 GPT2 GRPEL1 GSR GSTK1 HADH HADHA HADHB HARS2 HIBCH HKDC1 HNRNPC HNRNPD HSD17B10 HSP90AB1 HSP90B1 HSPA9 HSPD1 IARS2 IDH2 IDH3B KARS1 L2HGDH LAP3 LARS2 LMAN1 LONP1 LRPPRC MCAT MDH2 MECR MMUT MRPL12 MRPL15 MRPL27 MRPL28 MRPL39 MRPL46 MRPL58 MTHFD1L NDUFA5 NDUFS1 NLRX1 NME2 NNT NPC2 NPEPPS P4HB PCCB PDHB PDHX PDIA3 PDIA4 PITRM1 PLEC PMPCA PNPT1 POGLUT2 PPA2 PPIA PPIF PSMB3 PYCR1 RPL27 RPN1 RPS3 SCP2 SDF2 SDHB SFXN2 SHMT2 SLC25A13 SLC25A24 SLC25A5 SND1 SOD2 STOML2 SUCLG2 SUPV3L1 TARS2 TCP1 TRAP1 TSFM TUFM TXNRD1 UQCRFS1 VDAC3 VIM XPNPEP3 YWHAZ

Column: 12917_2025_4496_MOESM3_ESM.xlsx-COG_list-Gene_name
Genes (143): ACAA2 ACAD8 ACADM ACADVL ACAT1 ACO2 ACSF2 ACSF3 ACSS3 ACTN4 AFG3L2 AKR1B1 ALDH4A1 ALDH9A1 ATP5F1A ATP5F1B ATP5F1C BCAP31 BCAT2 BCKDK CALR CCDC90B CCT3 CCT5 CLIC1 CNP COX4I1 COX5B CPT2 CS CYP3A5 DLD ECH1 ECHDC1 ECHDC3 ECI2 EEF1A1 EEF1G ERO1A ETFA EZR FAHD1 FH GFM1 GLDC GOT2 GPT2 GRPEL1 GSR HADH HADHA HADHB HARS2 HIBCH HKDC1 HNRNPC HNRNPD HSD17B10 HSP90AB1 HSP90B1 HSPA5 HSPA8 HSPA9 HSPD1 IARS2 IDH2 IDH3B KARS1 L2HGDH LAP3 LARS2 LMAN1 LONP1 LRPPRC MANF MCAT MCEE MCUR1 MDH2 MECR MRPL12 MRPL15 MRPL27 MRPL28 MRPL39 MRPL46 MRPL58 MRPS27 MRRF MTHFD1L NDUFA5 NDUFS1 NLRX1 NME2 NPC2 NPEPPS NT5DC3 P4HB PCCB PDHB PDHX PDIA3 PDIA4 PITRM1 PLEC PMPCA PNPT1 POGLUT2 PPA2 PPIA PPIF PSMB3 PYCR1 RPL27 RPN1 RPS3 SCP2 SDF2 SDHB SFXN2 SHMT2 SLC25A13 SLC25A24 SLC25A3 SLC25A5 SND1 SOD2 STOML2 SUCLG2 SUPV3L1 TARS2 TCP1 TIMCC TRAP1 TRMT10C TSFM TUFM TXNRD1 UQCRFS1 VDAC3 VIM XPNPEP3 YWHAZ

Column: 12917_2025_4496_MOESM5_ESM.xlsx-Sheet1-Gene_name
Genes (99): ACAA2 ACAD8 ACADM ACADVL ACAT1 ACO2 ACSF3 ACSS3 AFG3L2 AKR1B1 ALDH4A1 ALDH9A1 ATP5F1A ATP5F1B ATP5F1C CALR CCT3 CCT5 COX4I1 COX5B CPT2 CS DLD ECH1 ECHDC1 EEF1A1 EEF1G ETFA FAHD1 FH GFM1 GLDC GOT2 GPT2 GRPEL1 GSR HADH HADHA HADHB HARS2 HIBCH HSD17B10 HSP90AB1 HSP90B1 HSPA5 HSPA8 HSPA9 HSPD1 IARS2 IDH2 IDH3B KARS1 L2HGDH LAP3 LARS2 LONP1 MANF MCEE MDH2 MECR MMUT MRPL12 MRPL15 MRPL27 MRPL28 MRPL39 MRPL46 MRPL58 MRRF NDUFA5 NDUFS1 P4HB PCCB PDHB PDHX PDIA3 PDIA4 PMPCA PPA2 PPIF PSMB3 PYCR1 RPL27 RPS3 SCP2 SDHB SHMT2 SLC25A3 SLC25A5 SOD2 STOML2 SUCLG2 TARS2 TCP1 TRAP1 TSFM TUFM UQCRFS1 VDAC3
